Gene lists read by software from the paper's tables and supplementary files (Rummagene). Names were converted to human gene symbols, whatever the organism studied; row order is not kept.

Genes (16): ACVR1, ADAMTS4, ADAMTS5, COL10A1, COL2A1, DLX5, GAPDH, ID1, ID2, MMP13, MMP9, RUNX2, SERPINE1, SMAD2, SMAD3, STAT1
Column: 41413_2019_46_MOESM1_ESM.docx-3-Supplementary_Table_4_All_primers_for_Real-time_RT-PCR_assay
Caption: To evaluate the influence of the Col2a**1**  Supplementary data

Paper: PMC6403405
